Paper: PMC7640456
Gene lists read by software from the paper's tables and supplementary files (Rummagene). Names were converted to human gene symbols, whatever the organism studied; row order is not kept.

Column: 13287_2020_1974_MOESM1_ESM.docx-0-Gene
Caption: QuantStudio™ 6 Real-Time PCR System (Applied Biosystems) using sequence-specific primers listed in supplementary figure **1**  Supplementary Fig. S1. Rg3 activates cell signaling and mitochondrial biogenesis. (A) Transcriptional regulations of main regulator of mitochondrial biogenesis (PGC1α) and antioxidant enzymes (SOD2 and catalase) by Rg3 were measured by quantitative PCR. (B, C) Effects of acute (1 h; B) and chronic (5 days; C) exposure of Rg3 on AMP-activated protein kinase (AMPK) and cAMP response element-binding protein (CREB) activation. Data are presented as means ± SEMs, * P < 0.05 and ** P < 0.01. Supplementary Fig. S2. Ca2+ increase by Rg3 activates mitochondrial respiration. (A) Increased cytosolic Ca2+ concentration ([Ca2+]i) under extracellular Ca2+ free condition. [Ca2+]i measurement using fluorescence imaging system after Fura-2-AM dye loading. Rg3-induced [Ca2+]i elevations under Ca2+ free and normal Ca2+ conditions were compared by the area under the curve (AUC) above the baseline. (B) Role of intracellular Ca2+ increase on acute Rg3-induced mitochondrial activation. BAPTA-AM (10 or 20 μM) were pretreated for chelating intracellular Ca2+. Effects of intracellular Ca2+ reduction on mitochondrial oxygen consumption rate (OCR) changes by 1 h exposure of Rg3 were evaluated. (C) Rg3-induced augmentation of biological health index. Based on oxygen consumption rate (OCR) data in Fig. 2D, enhanced biological health index by Rg3 was calculated by the equation as follow; BHI = log10[(ATP synthesis-linked) × (Spare Respiratory capacity) / (Proton leak) × (Non-mitochondrial respiration)]. Data are presented as means ± SEMs, * P < 0.05, ** P < 0.01, *** P < 0.001 and **** P < 0.0001. Supplementary Fig. S3. Role of sustained Ca2+ elevation by Rg3 on stem cell fates. (DOCX 3166 kb)
Genes (11): CAT, SOD2, POU5F1, CEBPA, SOX2, PPARGC1A, PPARG, PPIA, TCEAL1, RUNX2, NANOG
